Paper: PMC11807155
Gene lists read by software from the paper's tables and supplementary files (Rummagene). Names were converted to human gene symbols, whatever the organism studied; row order is not kept.

Column: 41598_2025_89546_MOESM1_ESM.pdf-1-ID
Genes (7): C2, C3, C4A, C5, C6, C7, PLEKHM1

Column: 41598_2025_89546_MOESM1_ESM.pdf-2-ID
Genes (6): C2, C3, C4A, C5, C6, C7
